Paper: PMC11165583
Source: Rummagene, which extracts columns of genes from supplementary tables. Genes are given as human symbols even where the study used another organism, and not in the table's order.

Column: pr4c00064_si_002.xlsx-Sheet_1-Supplementary_Table_1_The_table_consists_of_the_proteomics_data_of_the_two_healthy_individuals_and_the_two_patients_in_each_timepoint_of_sampling
Genes (182): C1QA, APOD, TLN1, IFT81, APOC1, C1R, C1QC, APOB, ALB, F2, SERPINA7, APOC4, MASP2, SERPINA4, HPX, PLG, C5, APCS, KNG1, AMBP, GSN, APOM, LPA, APOA2, IGFBP3, FETUB, CPB2, SERPINF2, THBS1, SERPINC1, BTD, FCGBP, FCN3, APOC3, PPBP, C4BPA, CD44, PON3, F12, KLKB1, CPN2, PROC, ITIH1, RBP4, PROS1, A2M, FCN2, CD14, PROCR, GPLD1, SERPINF1, CFI, PZP, MTR, RNF123, C9, C8G, KRT1, CFB, IGFALS, S100A9, ADIPOQ, AZGP1, PFN1, SERPINA6, CFH, ATP10A, SELL, ISLR, F13B, FCGR3A, HP, AHSG, CA1, HRG, SHBG, TGFBI, CFHR1, AFM, TELO2, GC, C6, C4BPB, SERPING1, ATRN, CFP, HYDIN, CRP, AGT, LCAT, FN1, LGALS3BP, SERPINA3, CLEC3B, ITIH3, MBL2, FGG, LCP1, A1BG, F5, SERPIND1, PRDX2, ECM1, B2M, PLTP, HBB, SAA2, IGLL1, APMAP, ATP2A2, C2, F10, PI16, VTN, CDH5, ACTBL2, ORM2, SAA1, FLNA, LYZ, TTR, GPX3, FGB, C1S, CFD, APOF, ITIH4, PIGR, SERPINA5, CST3, APOA4, ITIH2, PTGDS, BCHE, TFRC, PGLYRP2, VWF, ORM1, APOA1, S100A8, FGA, SELENOP, LRG1, HPR, IGLL5, PON1, HBA1, JCHAIN, APOH, CLU, C8A, F13A1, CD5L, F11, SERPINA10, SERPINA1, C3, VASN, LBP, C8B, F9, APOC2, TUBB1, C1QB, F7, ABCB9, GP1BA, PRG4, PRRT4, TF, MASP1, FBLN1, LUM, PRSS1, SAA4, APOL1, HABP2, CPN1, MST1, APOE, CP, C7

Column: pr4c00064_si_003.xlsx-Sheet1-Supplementary_Table_2_The_table_consists_of_the_proteomics_data_from_the_SEC_fractionated_P2_sample_in_all_4_timepoints
Genes (141): FGA, CFI, APOH, LUM, DNAH8, LCAT, TMEM198, F13B, CPN2, IL16, FKBP10, HBA2, IDE, C1RL, PRSS1, FRMPD4, AFM, NKX2-5, SERPINA7, MASP2, SERPINF2, S100A9, ITIH3, C8G, C7, SAA4, CFB, IGFALS, ECPAS, SERPING1, SEZ6L2, TF, SERPINC1, FBLN1, KNG1, GTF2IRD2, APOC3, GPLD1, C1R, APOA4, FGG, AHSG, SAA1, CP, APOL1, ATRN, AMBP, PLG, EFEMP1, CA2, HBD, APOA1, C1S, JCHAIN, CFHR2, C3, HPR, APOB, LRG1, A1BG, WDHD1, ALB, F10, BTD, CRP, CNDP1, ORM1, GC, C4B_2, POLR3A, HP, C4BPA, ITIH4, AGT, HBB, SERPINF1, ORM2, KLKB1, VTN, TGFBI, SERPIND1, ITIH2, APOM, GFM2, C4A, ZNF841, PROS1, APOF, GPX3, SERPINA3, C2, SFN, GSN, APOC2, C9, FGB, HABP2, SHBG, SERPINA6, ITIH1, F2, CFH, IGLL5, SERPINA1, PON1, APOD, CPB2, FILIP1L, LDHB, PPM1J, CD14, A2M, HPX, FCN3, C8A, C6, APOC1, SERPINA10, CPN1, CLU, HGFAC, APCS, APOA2, DST, C5, PGLYRP2, RBP4, XIRP2, LDHC, C8B, APOE, TTR, PROC, S100A8, AZGP1, F9, SERPINA4, LZTR1, ECM1, SAA2, SEC22A
